Gene lists read by software from the paper's tables and supplementary files (Rummagene). Names were converted to human gene symbols, whatever the organism studied; row order is not kept.

Genes (8): CD34 CD14 CD8A CD5 PTPRC CD4 CR2 ITGB2
Column: VCO-24-121-s002.docx-0-Antigen

Paper: PMC12875747
